Paper: PMC10852255
Gene lists read by software from the paper's tables and supplementary files (Rummagene). Names were converted to human gene symbols, whatever the organism studied; row order is not kept.

Column: pone.0297872.s003.xlsx-Foglio1-Upstream_Regulators
Genes (232): A2M ABCA1 ABCG1 ACSL4 ADIPOQ AEBP1 ANGPTL2 APOE AR ARRB2 ATG7 AXL BACH1 BCAP31 BCL2L11 BCL3 BCL6 BHLHE40 BRD2 C5 CAMP CASP8 CAV1 CCL2 CCL5 CCR2 CCR5 CCR6 CD14 CD200 CD40LG CDKN2A CEBPB CEBPE CITED2 CLEC4A CLIC4 COP1 CREB1 CSF1 CSF2 CX3CL1 CX3CR1 CXCR2 CXCR4 CYBB DGKZ DLK1 DNASE2 DUSP1 EGFR EIF2AK2 EIF4EBP1 EIF4EBP2 EIF4EBP3 ELP3 EZH2 FABP4 FABP5 FCGR2A FCGR2B FHL2 FOXO1 GATA6 GFI1 GPR84 GRN HCAR2 HIF1A HMGXB4 HMOX1 HSP90B1 HYOU1 IFIH1 IFNAR1 IFNB1 IFNG IKBIP IKBKE IKZF1 IL10 IL10RA IL13 IL15 IL18 IL1B IL27 IL33 IL4 IL6 INHBA INPP5D IRAK3 IRAK4 IRF1 IRF2 IRF3 IRF4 IRF6 IRF7 IRF8 ITGA5 ITGAM ITGB1 ITGB2 KDM6B KLF2 KLF4 KLF6 L2HGDH LCN2 LGR4 LRP1 LRP5 LRP6 MAFB MAP3K8 MAPK12 MAPK13 MAPK14 MAPK3 MAPK7 MAPK8 MAPKAPK2 MAPKAPK3 MAS1 MAVS MEF2A MERTK MMP14 MST1R MVP MYC MYD88 N4BP1 NCOA2 NFAT5 NFE2L2 NFKB1 NFKBIZ NGLY1 NLRP12 NOD2 NODAL NOS1 NOS2 NPC1 NR1H2 NR1H3 NR3C1 OGT PDK2 PDK4 PELI1 PFKFB3 PHLDA1 PIK3CG PKM PLA2G6 PLA2G7 PLAU PLCG2 PNPLA7 PPARA PPARD PPARG PRKAA1 PRKCD PTEN PTGDR PTGER2 PTGER4 PTGS2 PTPN11 PTPN22 PTPN6 QKI RELA RIPK2 RIPK3 RORA RPS6KA4 RPS6KA5 S100A8 SAA1 SCD SIRT1 SLC16A3 SMAD4 SMURF1 SNCA SOCS1 SOCS3 SPI1 STAT1 STAT3 STAT6 STING1 STK11 SYK TAFAZZIN TBK1 TGFB1 TICAM1 TIPE2 TIRAP TLR2 TLR3 TLR4 TLR6 TLR7 TLR9 TNF TNFAIP3 TNFRSF1A TNFSF11 TP53 TRAIP TREM2 TREX1 TRIM38 TWIST1 TXN USP18 USP39 USP9X VCAN VIPR1 YAP1 ZBTB16 ZC3H12A ZFP36

Column: pone.0297872.s004.xlsx-IFN_UPstream-Upstream_Regulator
Genes (175): ADIPOQ AEBP1 AIRE ALOX15 ALOX5 APOE APP ARG2 ARRB2 AXL BACH1 BCL2L11 BHLHE40 BLVRA BMAL1 BNIP3L C3 CASP1 CAV1 CD14 CD200 CD40LG CDKN2A CEBPB CITED2 CLEC4A COP1 COQ7 CSF1 CSF2 CX3CL1 CX3CR1 DLK1 DNASE2 DUSP1 EIF2AK2 EIF4EBP1 EIF4EBP2 EIF4EBP3 EZH2 FABP4 FANCC FCGR2A FCGR2B GATA6 GFI1 GRN HIF1A HMGXB4 IFIH1 IFNAR1 IFNB1 IFNG IKBKE IL10 IL10RA IL13 IL4 IRAK3 IRAK4 IRF1 IRF3 IRF6 IRF7 IRF8 JAK2 KDM6B KLF6 LBP LDLR LEP LGR4 LRP1 LTBR MAFB MAP2K3 MAP2K6 MAP3K8 MAPK14 MAPK7 MEF2A MRC1 MSR1 MYC MYD88 NCF1 NCOA2 NFAT5 NFKB1 NFKBIB NGLY1 NLRC4 NMI NOD2 NODAL NOTCH1 NPC1 NR0B2 NR1H2 NR1H3 NR3C1 OSMR P2RX7 PDK2 PDK4 PIMREG PKM PLA2G6 PLAU PLCG2 PNPLA7 PPARD PPARG PPP2CA PSEN1 PTGDR PTGER2 PTGER4 PTGS2 PTPN11 PTPN6 PYCARD QKI REL RGS10 RIPK2 RIPK3 RNASEL RORA S100A8 S100A9 SCD SEMA3E SERPINF1 SIRT1 SLC16A3 SMAD4 SMURF1 SNCA SOCS1 SOCS3 SOD1 SPI1 STAT1 STAT2 STAT3 STING1 STK11 SYK TARDBP TBK1 TGFB1 TIA1 TICAM1 TIRAP TLR2 TLR3 TLR4 TLR5 TLR7 TNF TNFSF11 TP53 TREM2 TREX1 TRIM21 TRIM3 TXN TYROBP USP19 VASP VDR VIPR1 ZBTB16 ZFP36

Column: pone.0297872.s004.xlsx-LPS_UPstream-Upstream_Regulator
Genes (360): A2M ABCA1 ABCG1 ACSL4 ADIPOQ AEBP1 AHR AIRE ANGPTL2 ANXA2 APBA3 APOA1 APOE APP ARG2 ARL11 ARRB2 ATF3 ATG7 AXL B3GNT2 BACH1 BCL2L11 BCL3 BCL6 BHLHE40 BRD2 C1QTNF1 C3 C5 C5AR1 CAMP CARD9 CASP1 CAV1 CCDC88A CCL5 CCR3 CCR5 CCR6 CCRL2 CD14 CD200 CD300LD CD40LG CD44 CDKN2A CEBPB CEBPD CEBPE CES1 CGAS CITED2 CLEC4A CLEC4E CLEC7A CLIC4 CNR1 COP1 COQ7 CSF1 CSF2 CSF3 CX3CL1 CX3CR1 CXCR2 CXCR4 CYBB DGKZ DLK1 DNASE2 DUSP1 DUSP10 DUSP11 EIF2AK1 EIF2AK2 EIF4EBP1 EIF4EBP2 EIF4EBP3 EREG ESR1 EZH1 EZH2 FABP4 FABP5 FANCC FASN FCGR2A FCGR2B FOXO1 GFI1 GMFG GNAI1 GNAI3 GPR132 GPR84 GRN GSK3B HCAR1 HCAR2 HCK HIF1A HIPK2 HIVEP1 HMGXB4 HMOX1 HNRNPU HPX HRAS HSF1 HSP90B1 HSPD1 HYOU1 IDO1 IFIH1 IFNAR1 IFNB1 IFNG IFNGR1 IKBIP IKBKE IKZF1 IL10 IL10RA IL12B IL15 IL15RA IL18 IL1A IL1B IL1R2 IL2 IL27 IL32 IL33 IL4 IL6 INHBA INPP5D IRAK2 IRAK3 IRAK4 IRF1 IRF2 IRF3 IRF4 IRF7 IRF8 IRF9 ITGA5 ITGB1 ITGB2 JAK2 JAK3 KDM6B KLF2 KLF6 L2HGDH LBP LCN2 LDLR LEP LGR4 LRP1 LRP5 LRP6 LTBR LUM LY96 LYN MAFB MAP2K3 MAP2K6 MAP3K8 MAPK3 MAPK7 MAPK8 MAPKAPK2 MAPKAPK3 MARCO MCOLN2 MEF2A MERTK MIF MRC1 MSR1 MST1R MVP MYC MYD88 MYOF N4BP1 NCF1 NCOA2 NDFIP1 NEDD4L NFAT5 NFE2L2 NFKB1 NFKBIB NFKBIZ NGLY1 NLRP12 NLRP3 NMI NOD1 NOD2 NODAL NOS1 NOS2 NOTCH1 NOTCH3 NQO1 NR1H2 NR1H3 NR1H4 NR3C1 NR4A1 NRIP1 OGT OSM OSMR PCK1 PDE10A PDK2 PDK4 PDPK1 PEBP1 PECAM1 PELI1 PELI2 PFKFB3 PHLDA1 PIK3CG PIK3R1 PIMREG PKM PLA2G10 PLA2G6 PLA2G7 PLAT PLAU PLCG2 PLG PNPLA7 POLB PPARA PPARG PPM1L PPP2CA PRKAA1 PRKCD PRMT2 PRNP PSEN1 PTEN PTGDR PTGER2 PTGER4 PTGS2 PTPN11 PTPN22 PTPN6 RAB7B REL RELA RELB RETN RGS10 RIPK1 RIPK2 RIPK3 RNF122 RNF152 RORA RPL13A RPS6KA4 RPS6KA5 RPSA RUBCN S100A10 S100A8 SAMHD1 SCARB2 SCD SCIMP SEMA3E SERPINE1 SERPINF1 SIRPA SIRT1 SLC12A3 SLC16A3 SLC40A1 SMAD4 SMAD6 SMURF1 SNCA SOCS1 SOCS3 SOD1 SPATA2 SPI1 SPP1 STAB1 STAP2 STAT1 STAT2 STAT3 STING1 STK11 SYK TAFAZZIN TBK1 TGFBR2 THBD TIA1 TICAM1 TIPE2 TIRAP TLR2 TLR3 TLR4 TLR7 TLR9 TNC TNF TNFAIP3 TNFRSF18 TNFRSF1A TNKS TNKS2 TOLLIP TP53 TRAF3 TRAIP TREM2 TREX1 TRIM3 TRIM38 TRIM8 TRPM2 TYROBP UBA7 USP18 USP19 USP38 USP39 USP7 USP9X VASP VCAN VIPR1 WWP2 XBP1 YAP1 ZBTB16 ZBTB20 ZC3H12A ZFP36

Column: pone.0297872.s004.xlsx-IFNLPS_UPstream-Upstream_Regulator
Genes (393): A2M ABCA1 ABCG1 ABRAXAS2 ACSL4 ADIPOQ ADORA2B AEBP1 AHR AIRE AKT1 ANGPTL2 ANXA2 APBA3 APOA1 APOE APP ARG2 ARL11 ARRB2 ATF3 ATG7 B3GNT2 BACH1 BCL3 BCL6 BHLHE40 BLVRA BNIP3L BRD2 C1QTNF1 C3 C5 C5AR1 CAMP CARD9 CASP1 CASP8 CAV1 CBL CC2D1A CCDC88A CCL2 CCR2 CCR5 CCR6 CCRL2 CD14 CD200 CD300LD CD40 CD40LG CD44 CDKN2A CEBPA CEBPB CEBPE CES1 CGAS CITED2 CLCF1 CLEC4A CLEC4D CLEC4M CLEC6A CLEC7A CLIC4 CNR1 COP1 COQ7 CSF1 CSF2 CSTB CTSB CUX1 CX3CR1 CXCR2 CXCR4 CYBB DGKZ DICER1 DLK1 DNASE2 DUSP1 DUSP10 DUSP11 EGFR EGR1 EIF2AK1 EIF2AK2 EIF2B5 EIF4EBP1 EIF4EBP2 EIF4EBP3 ELP3 ENTPD1 EREG ERN1 ESR1 EZH2 FABP4 FANCC FASN FCGR2A FCGR2B FYB1 FYN G6PC3 GAB1 GATA6 GFI1 GMFG GNAI1 GNAI3 GPR132 GPR84 GRIN1 GRN GSK3B HCAR1 HCAR2 HCK HIF1A HIPK2 HIVEP1 HMGXB4 HMOX1 HNRNPU HPX HRAS HSD11B1 HSF1 HSP90B1 HSPD1 HYOU1 IDO1 IFIH1 IFNAR1 IFNB1 IFNG IFNGR1 IKBIP IKBKE IKZF1 IL10 IL10RA IL12B IL15 IL15RA IL18 IL1A IL1B IL1R2 IL27 IL32 IL4 IL6 INHBA IRAK3 IRAK4 IRF1 IRF2 IRF3 IRF4 IRF6 IRF7 IRF8 ITGA5 ITGAM ITGB1 ITGB2 JAK2 JAK3 KDM6B KEAP1 KHSRP KLF2 KLF6 L2HGDH LBP LCN2 LDLR LEP LGR4 LRP1 LRP5 LRP6 LTBR LUM LY96 LYN MAFB MAP3K8 MAPK12 MAPK13 MAPK14 MAPK7 MAPK8 MAPKAPK2 MAPKAPK3 MARCO MAVS MCOLN2 MEF2A MEFV MERTK MIF MMP14 MRC1 MSR1 MST1R MYC MYD88 MYOF N4BP1 NCOA2 NDFIP1 NEDD4L NFAT5 NFE2L2 NFKB1 NFKBIB NFKBIZ NGLY1 NLRC4 NLRP12 NLRP3 NLRX1 NMI NOD1 NOD2 NODAL NOS1 NOS2 NPC1 NQO1 NR0B2 NR1H2 NR1H3 NR1H4 NR3C1 NR4A1 NRIP1 OGT OSM OSMR PARK7 PARP1 PCK1 PDCD1 PDE10A PDK2 PDK4 PDPK1 PEBP1 PECAM1 PELI1 PELI2 PFKFB3 PIK3CG PIMREG PKM PLA2G10 PLA2G6 PLA2G7 PLAT PLAU PLCG2 PLG PML PNPLA7 PPARA PPARD PPARG PPIA PPM1L PPP2CA PRKAA1 PRKCD PRMT2 PRNP PSEN1 PTEN PTGDR PTGER2 PTGER4 PTGS2 PTPN11 PTPN22 PTPN6 REL RELA RELB RETN RGCC RGS10 RIPK2 RIPK3 RNF122 RNF152 RORC RPS6KA4 RPS6KA5 RPSA RPTOR RTN4 RUBCN S100A10 S100A8 SAA1 SAMHD1 SCARB2 SCD SCIMP SEMA3E SERPINE1 SIGLEC11 SIRPA SIRT1 SKAP2 SLC12A3 SLC16A3 SLC40A1 SMAD4 SMAD6 SMARCB1 SMURF1 SNCA SOCS1 SOCS3 SOD1 SPATA2 SPP1 STAP2 STAT1 STAT2 STAT3 STING1 STK11 SYK TAFAZZIN TBK1 TGFB1 THBD TIA1 TICAM1 TIPE2 TIRAP TLR2 TLR3 TLR4 TLR5 TLR6 TLR7 TLR9 TNC TNF TNFAIP3 TNFRSF18 TNFRSF1A TNFRSF1B TNKS TNKS2 TOLLIP TP53 TRAF3 TRAF5 TRAF6 TRAIP TREM2 TREX1 TRIM3 TRIM38 TRIM8 TRPM2 TSC1 TSC22D3 TXN TYROBP USP18 USP19 USP7 VASP VCAN VIPR1 WWP2 XBP1 YAP1 ZBTB16 ZBTB20 ZC3H12A ZC3H12C ZFP36

Column: pone.0297872.s004.xlsx-IL4_UPstream-Upstream_Regulator
Genes (120): ACE ADIPOQ AEBP1 AIRE ALOX5 APOE APP AR ATG5 BACH1 BCAP31 BCL2L11 BHLHE40 CCR2 CCR6 CCRL2 CD14 CDKN2A CEBPB CEBPE CITED2 CLEC4A CLEC4G CREB1 CSF1 CSF2 CX3CR1 CXCR2 CYBB EGFR FHL2 GATA6 GFI1 GRN HMGXB4 HMOX1 IFNAR1 IFNB1 IFNG IL10 IL10RA IL13 IL33 IL33R IL4 IL4R IL6R INPP5D IRF1 IRF2 IRF3 IRF6 IRF8 IRF9 JUN KLF4 KLF6 LCN2 LDLR MAFB MAPK14 MAS1 MEF2A MYC MYD88 NCOA2 NCOR2 NFAT5 NFKB1 NLRP3 NODAL NOS2 NPC1 NR1H2 NR1H3 NR3C1 NR3C2 PDK2 PDK4 PGR PLAU PLCG2 PPARD PPARG PRMT1 PTGER4 PTGS2 PTPN11 PTPN22 QKI RGS10 RORA RPL13A S100A8 S100A9 SAA1 SCD SERPINA1 SLC7A2 SMAD4 SNCA SOCS1 STAT1 STAT6 TAFAZZIN TBK1 TGFB1 TGFBR2 TICAM1 TLR2 TLR4 TNF TNFSF11 TREM2 TREX1 TWIST1 TYROBP USP18 YAP1 ZBTB16
